Source: Rummagene, which extracts columns of genes from supplementary tables. Genes are given as human symbols even where the study used another organism, and not in the table's order.

Genes (11): BRCA1 PIK3CA BRCA2 PDGFRA ATM AKT1 PTEN NRAS SMAD4 KIT KRAS
Column: 12885_2024_Article_12633.nxml-Table_5-Targetable_alterations

Genes (46): ATM GALNT12 CHEK2 PMS1 SDHB BRAF KIT NRAS BRCA2 GREM1 PIK3CA APC SDHC EGFR PTCH1 POLE NF1 CDH1 TP53 HRAS EPCAM MUTYH ARID1A SMAD4 CYP2D6 AKT1 CTNNB1 ERBB2 POLD1 DPYD MSH6 BRCA1 MSH2 RNF43 PDGFRA PTEN MET BMPR1A MLH1 PMS2 BLM KRAS STK11 SDHD SDHA UGT1A1
Column: 12885_2024_12633_MOESM1_ESM.xlsx-select_panel_genelist-symbol

Paper: PMC11264810
